Source: Rummagene, which extracts columns of genes from supplementary tables. Genes are given as human symbols even where the study used another organism, and not in the table's order.

Genes (8): UCP2, IFI6, SF3B5, TBX3, LAMP2, RALGDS, SOX4, NR4A1
Column: elife-18311.nxml--Gene
Caption: TBX3UCP2RALGDSSOX4SF3B5LAMP2IFI6NR4A1

Genes (205): UCP2, TET2, IDS, CCNY, UBA52, OGFRL1, ANGPTL4, SCD, LRFN4, RPS21, GJA1, SENP2, OAS3, MLH3, ATP5MG, COPS9, SELENOT, SERPINH1, PA2G4, IFIH1, TOMM6, EPM2AIP1, BTBD7, DNAH14, PBXIP1, HNRNPK, EIF1, USF3, R3HDM1, MFSD6, TTC7B, IRS1, SPECC1, MPHOSPH9, ATP8B2, PRNP, SYNE2, TCF20, MBD2, SOS2, TRAK2, POLQ, NDUFB4, SLC35A4, QSER1, SMO, ATP5F1E, STAT2, SRP14, RPS11, RAB35, HIGD2A, TESK1, CNOT6, APOE, ULK2, ACTG1, IRAK1, TARDBP, CYP26B1, MRFAP1L1, CCNB1IP1, SNRPC, PCNX2, SNX13, ACTB, SOCS4, ZBED6, APOL6, BCAS4, RPL30, CCNI, AKR1B1, TNFRSF12A, TOMM22, ZNF354A, AGTPBP1, SLC25A5, PARP10, TCAIM, HSPA8, BLTP2, RPL36, PIK3R2, RBM15B, CITED4, RPL4, LSR, TXN, HSPA5, ETAA1, GPBP1L1, EIF3F, KRT8, PEBP1, MFHAS1, ENTREP3, TIMM8B, FAM13B, TMEM11, FAU, BANF1, MLLT6, KIAA1191, TUBA1C, RC3H2, CHML, PARP6, PPP1R16A, CDK5R1, ADM, FBXO5, RPL37A, RPL31, NUCB1, ARHGAP23, VPS54, NACA, NFATC3, LIF, RPL18, AKT3, ALDOC, LDHA, CEP192, ATXN1L, USP53, MICOS10, C6orf62, RPS19, SLC25A23, RPS16, XRCC6, HSP90AB1, ARFGEF1, ARHGAP35, USP31, FYB1, ZNF664, CCSER2, PLCD3, ALMS1, NIPA1, PFDN4, IKZF5, POPDC3, RALGDS, KIF1C, DST, SLC40A1, MKLN1, SEC61B, SELENON, FGD6, CRIP1, TRPM7, ESCO1, CASD1, MBD6, RAB11FIP2, IRF7, PHB1, CD14, STAG1, NPY4R, ZZZ3, B4GALT2, TET3, PIN1, TIMCC, CES2, VTI1B, LGALS3BP, HIP1R, RNPEPL1, CBX3, BMAL2, DDIAS, KIF18A, PDZD8, ZNF224, MAP3K11, ATXN7L3, ARHGAP29, PCSK9, CPT1C, KMT2C, PPP1R26, TBC1D31, NR2F1, BRI3BP, BLTP3B, USP34, CYP24A1, PYCARD, ATP6V0C, PGAP6, ZBTB4, MTSS2, TPI1, MYBL1, RPLP2, RNF10, RPL38, USP25
Column: elife-18311-supp3.xlsx-Sheet1-gene_symbol
Caption: us to identify 210 cellular mRNAs that are differentially translated following IAV infection (Pval<0.01, **Supplementary file 3**)  This table provides the statistical significance value (p-value) of translationally regulated genes (p val<0.01). Positive values represent upregulation and negative values represent downregulation at the indicated time post infection.DOI: http://dx.doi.org/10.7554/eLife.18311.017

Paper: PMC5028189
